Source: Rummagene, which extracts columns of genes from supplementary tables. Genes are given as human symbols even where the study used another organism, and not in the table's order.

Genes (35): CAT, CCDC22, CCND1, CDC16, CHI3L1, DCAKD, DNAJA1, DST, E2F4, EIF3M, EIF4G3, EPHX2, EPRS1, FAF1, FBXW4, FEN1, GREB1, GRN, HLA-B, HNRNPAB, HSP90AA1, IGF1, ITGB3BP, KCTD3, KLHDC2, KRT18, KRT19, MATN3, METTL3, MIMS2, MNX1, PATJ, PIEZO2, RACK1, SACK1D
Column: oncotarget-07-75672-s004.docx-0-List_of_the_171_genes_with_increased_expression_in_DCIS_subtracted_cDNA_library_through_RaSH_approach_3
Caption: that were identified in only one of the two components of DCIS-IBC were selected (**Supplementary Tables S4**)

Genes (52): DCAF8, ELP2, MMADHC, NCOA7, NISCH, NPNT, NQO1, NR2C2, NUMBL, OGFRL1, OSBPL8, PCSK1, PER2, PICALM, PIGG, PILRB, PLA2G12A, PLCB4, PLCG1, PLP2, PPIA, PPP1CA, PPP4R1, PRDX4, PROSER3, RAB6A, RGCC, RNF103, RTN4, SDHB, SEC63, SEPHS2, SFRP1, SLC39A8, SMOC2, SNAP91, SNTB2, SPEN, SSR3, STIP1, SYF2, TANK, TATDN1, TCP1, TRAPPC2, TRIP12, UBAP2L, UFM1, UQCR11, VEZT, WDR33, XRN2
Column: oncotarget-07-75672-s004.docx-0-List_of_the_171_genes_with_increased_expression_in_DCIS_subtracted_cDNA_library_through_RaSH_approach_6
Caption: that were identified in only one of the two components of DCIS-IBC were selected (**Supplementary Tables S4**)

Genes (41): ACAD11, ACLY, ACOT2, APC, ARHGEF16, ARID4B, ATF4, ATG13, ATP5F1E, ATXN10, B3GNT6, BAG3, BTF3, BTN3A3, C3orf62, C8orf76, CA12, CANX, CCN2, CCT8, CD46, CD59, CD74, CDK5RAP3, CFB, CHMP4A, CHST15, CILP, CNOT6, COPB2, COPS6, COX4I1, CSNK1E, CTSH, CYFIP1, DDX21, DIP2C, DIS3L, ODR4, RIGI, SRRT
Column: oncotarget-07-75672-s005.docx-0-List_of_the_214_genes_with_increased_expression_in_IBC_subtracted_cDNA_library_through_RaSH_approach
Caption: situ and invasive lesions, respectively. Of these transcripts, 42 were randomly selected (Supplementary Tables S4–**S5**)

Genes (70): CERS6, COPS9, EEF1A1, EGR2, EIF1, EIF3F, EIF4A2, EIF4G2, ELAPOR1, EMC1, ENTPD5, EXT2, FAHD1, FASN, FCER1G, FNIP1, FST, FTH1, FUS, FUT8, GEMIN6, GLUL, GNAS, GNB2, GPRC5C, GRSF1, GSTM3, GTF2F2, HIP1, HLA-DOA, HLA-DRA, HSP90AB1, HSP90B1, IFI6, IGFBP7, ITPR1, IWS1, JTB, KBTBD2, KMT2E, MAL2, MAP3K1, MBNL1, MEMO1, MKX, MLEC, MLPH, MORF4L1, MPHOSPH8, MTMR11, MYDGF, NAP1L1, NCOR1, NDUFB2, NFAT5, NKTR, NMI, NOL10, ORC5, PAIP2, PARP6, PCBP1, PCBP2, PCMTD1, PEBP1, PEG3, PEX7, PHB2, PIGY, TESMIN
Column: oncotarget-07-75672-s005.docx-0-List_of_the_214_genes_with_increased_expression_in_IBC_subtracted_cDNA_library_through_RaSH_approach_3
Caption: situ and invasive lesions, respectively. Of these transcripts, 42 were randomly selected (Supplementary Tables S4–**S5**)

Genes (68): CTSA, NELFE, PITPNA, POMP, POSTN, PPIC, PPP1CB, PRDM4, PRKD2, PRPF18, PSMD12, PTTG1IP, PYGL, RAB13, RAB22A, RAP1A, RBBP8, SAR1A, SAT1, SEC62, SERPINA3, SF3B6, SH3BGRL, SHTN1, SKIC8, SKP1, SLC12A2, SLC1A4, SLC25A44, SLC40A1, SLC44A1, SMARCE1, SMIM14, SP1, SPAG6, SPCS2, SRP9, SRPK1, SRSF11, ST6GAL1, STEAP2, STOM, TAPBP, TENT4A, THBS2, TMED10, TMEM106B, TMEM98, TMTC3, TNFAIP3, TPM1, TRIP6, TSN, UBA1, USP4, USP9X, VEGFA, VPS13A, WDR76, YARS1, YWHAZ, ZBTB8A, ZMIZ1, ZMYND8, ZNF148, ZNF160, ZNF281, ZNF317
Column: oncotarget-07-75672-s005.docx-0-List_of_the_214_genes_with_increased_expression_in_IBC_subtracted_cDNA_library_through_RaSH_approach_6
Caption: situ and invasive lesions, respectively. Of these transcripts, 42 were randomly selected (Supplementary Tables S4–**S5**)

Genes (53): ADH4, ALDH1A2, BRCA2, CALCA, CAMK4, CCN5, CD79A, CHRNA7, COL5A1, CR2, CTSC, CYP1A1, DLEC1, DLL1, EDC4, EIF4G2, FANCD2, FCGR1A, FGF8, GDAP1, HOXA1, HOXA7, HOXB5, HTR2A, ITPKC, KCNIP3, L1CAM, LRAT, MAP2, MAP3K12, MBP, MMP10, MTA1, MYB, NCAM2, NGF, NPY, NR0B2, NRG2, OPN1LW, PAX4, PAX6, PCDHA8, PRKACG, PTCH1, RBM6, RCAN3, RELN, RORB, SALL1, TNFRSF8, WNT1, WNT10B
Column: oncotarget-07-75672-s003.docx-0-Differentially_expressed_genes_between_pure_DCIS_and_in_situ_component_of_DCIS-IBC_samples_from_cDNA_microarray_platforms_selected_for_TLDA_validation
Caption: an additional set of 61 differentially expressed genes, obtained in our previous study [13] (**Supplementary Table S2**)

Genes (42): C3AR1, CDIP1, CHST10, CORO1C, DENND3, DGCR2, DHX35, ERC1, FCN1, FGFBP1, FN3K, GBGT1, GOSR2, IFT57, IMMT, IRF8, ITGB2, LOX, LPXN, MBD3, NEDD9, NGDN, NMU, OSBPL7, PCDH10, PEPD, PIAS2, PLIN2, PMPCA, PPTC7, PTBP2, RAD51AP1, SAMD4A, SLC6A20, SOX13, STX11, SULF1, SYN1, TARDBP, TRAP1, TXNDC11, ZBTB5
Column: oncotarget-07-75672-s003.docx-0-Differentially_expressed_genes_between_pure_DCIS_and_in_situ_component_of_DCIS-IBC_samples_from_cDNA_microarray_platforms_selected_for_TLDA_validation_4
Caption: an additional set of 61 differentially expressed genes, obtained in our previous study [13] (**Supplementary Table S2**)

Genes (26): ALMS1, ANAPC13, ARHGAP9, AZGP1, CAMP, CHRNB1, CLNS1A, CPNE3, CTTNBP2NL, EDN1, EPOR, FCGR3A, GRB10, HLTF, INPP1, LSM4, MAPK8, P4HB, PLAAT4, POSTN, RABEPK, REC8, SAA1, SLC37A1, TFF1, UTP20
Column: oncotarget-07-75672.nxml--Gene_ID
Caption: 9 samples and the in situ component of 4 new DCIS-IBC samples (total of **1**)  Differentially expressed genes in the early and late stages of DCIS progression confirmed by RT-qPCR approachALMS1ANAPC13ARHGAP9AZGP1CAMPCHRNB1CPNE3CTTNBP2NLEDN1EPORGRB10HLTFINPP1LSM4MAPK8P4HBRABEPKRARRES3REC8UTP20CLNS1AFCGR3APOSTNSAA1SLC37A1TFF1

Paper: PMC5342769
